Paper: PMC3723673
Gene lists read by software from the paper's tables and supplementary files (Rummagene). Names were converted to human gene symbols, whatever the organism studied; row order is not kept.

Column: 2040-2392-4-23-S1.xlsx-Up-regulated_101_probe_sets-Gene_Symbol
Caption: The microarray data of **1**  Additional file 1List of the differentially expressed probe sets and genes identified in this study  Click here for file
Genes (41): ARRDC3 BCL10 BCL11A BCL6 CDH1 COL9A3 CPM CXCL10 CXCL13 CXCR4 ENPP2 FGL2 FOXP1 GZMB IGL IL12B IL2RA LPAR6 MTSS1 NEURL3 NLRP7 P2RX5 PMEPA1 PTGER4 PTPRJ PXDN RALGPS2 RNF213 RUNX2 SATB1 SGK1 SLC44A1 SOCS3 TBC1D9 TENT5C TMEM163 TMT1A U2AF1 VDR WFDC2 ZBED2

Column: 2040-2392-4-23-S1.xlsx-Down-regulated_151_probe_sets-Gene_Symbol
Caption: The microarray data of **1**  Additional file 1List of the differentially expressed probe sets and genes identified in this study  Click here for file
Genes (109): ABCA12 ADRB1 ANXA1 APBB2 ARHGAP6 BCHE BCL11B C14orf132 CARMIL1 CD93 CHI3L1 CLIC2 CLIC6 CNR1 CTNNA2 CXCL14 CXXC4 DLG5 DLGAP1 DNAJC6 DNASE1L3 DSC2 DSC3 DSG2 DZIP1 EFNA5 EPDR1 FAM171B FAM174B FARP1 FCER2 FERMT2 FHL2 FHOD3 FYN GAD1 GCC2 GHR GLT1D1 GPM6A GRIA3 GUCY1A1 GUCY1B1 HCK HECW2 HNF4G IL1R1 IL1R2 INPP4B KCNK1 KIF21A LHX2 LIN7A LMO3 LNX1 LRMDA LRP12 LRP6 LYPD6B MAL MCTP1 MEIS2 MGST1 MS4A7 MUC13 MUC19 MYRF NAP1L2 NEXMIF NRCAM NT5E P3H2 PARM1 PFN2 PIEZO2 PLA2G4A PLCL1 PLD1 PLOD2 PRKCH PRTFDC1 PTPN14 RBPMS2 RGS20 RIMBP2 RND3 SERPINA1 SERPINB10 SERPINB2 SMAD1 SPRY2 ST3GAL6 STEAP1 STEAP2 TANC1 TBX15 TBXT TENT5A TMTC1 TNFRSF19 TOM1L1 TPBG TREM1 TSPAN12 UCHL1 UNC13C WWTR1 XCL1 ZNF503

Column: 2040-2392-4-23-S1.xlsx-Total_252_probe_sets-Gene_Symbol
Caption: The microarray data of **1**  Additional file 1List of the differentially expressed probe sets and genes identified in this study  Click here for file
Genes (150): ABCA12 ADRB1 ANXA1 APBB2 ARHGAP6 ARRDC3 BCHE BCL10 BCL11A BCL11B BCL6 C14orf132 CARMIL1 CD93 CDH1 CHI3L1 CLIC2 CLIC6 CNR1 COL9A3 CPM CTNNA2 CXCL10 CXCL13 CXCL14 CXCR4 CXXC4 DLG5 DLGAP1 DNAJC6 DNASE1L3 DSC2 DSC3 DSG2 DZIP1 EFNA5 ENPP2 EPDR1 FAM171B FAM174B FARP1 FCER2 FERMT2 FGL2 FHL2 FHOD3 FOXP1 FYN GAD1 GCC2 GHR GLT1D1 GPM6A GRIA3 GUCY1A1 GUCY1B1 GZMB HCK HECW2 HNF4G IGL IL12B IL1R1 IL1R2 IL2RA INPP4B KCNK1 KIF21A LHX2 LIN7A LMO3 LNX1 LPAR6 LRMDA LRP12 LRP6 LYPD6B MAL MCTP1 MEIS2 MGST1 MS4A7 MTSS1 MUC13 MUC19 MYRF NAP1L2 NEURL3 NEXMIF NLRP7 NRCAM NT5E P2RX5 P3H2 PARM1 PFN2 PIEZO2 PLA2G4A PLCL1 PLD1 PLOD2 PMEPA1 PRKCH PRTFDC1 PTGER4 PTPN14 PTPRJ PXDN RALGPS2 RBPMS2 RGS20 RIMBP2 RND3 RNF213 RUNX2 SATB1 SERPINA1 SERPINB10 SERPINB2 SGK1 SLC44A1 SMAD1 SOCS3 SPRY2 ST3GAL6 STEAP1 STEAP2 TANC1 TBC1D9 TBX15 TBXT TENT5A TENT5C TMEM163 TMT1A TMTC1 TNFRSF19 TOM1L1 TPBG TREM1 TSPAN12 U2AF1 UCHL1 UNC13C VDR WFDC2 WWTR1 XCL1 ZBED2 ZNF503

Column: 2040-2392-4-23-S1.xlsx-Up-regulated_89_gene_symbols-Gene_Symbol
Caption: The microarray data of **1**  Additional file 1List of the differentially expressed probe sets and genes identified in this study  Click here for file
Genes (46): ARRDC3 BCL10 BCL11A BCL6 CDH1 COL9A3 CPM CXCL10 CXCL13 CXCR4 ENPP2 FGL2 FOXP1 GABBR1 GZMB IGK IGL IGLL5 IL12B IL2RA LPAR6 MTSS1 NEURL3 NLRP7 P2RX5 PMEPA1 PTGER4 PTPRJ PXDN RALGPS2 RNF213 RUNX2 SATB1 SGK1 SLC44A1 SOCS3 TBC1D9 TENT5C TMEM163 TMT1A U2AF1 UBD VDR WFDC2 ZBED2 ZCWPW2

Column: 2040-2392-4-23-S1.xlsx-Down-regulated_113_gene_symbols-Gene_Symbol
Caption: The microarray data of **1**  Additional file 1List of the differentially expressed probe sets and genes identified in this study  Click here for file
Genes (110): ABCA12 ADRB1 ANXA1 APBB2 ARHGAP6 BCHE BCL11B C14orf132 CARMIL1 CD93 CHI3L1 CLIC2 CLIC6 CNR1 CTNNA2 CXCL14 CXXC4 DLG5 DLGAP1 DNAJC6 DNASE1L3 DSC2 DSC3 DSG2 DZIP1 EFNA5 EPDR1 FAM171B FAM174B FARP1 FCER2 FERMT2 FHL2 FHOD3 FYN GAD1 GCC2 GHR GLT1D1 GPM6A GRIA3 GUCY1A1 GUCY1B1 HCK HECW2 HNF4G IL1R1 IL1R2 INPP4B KCNK1 KIF21A LHX2 LIN7A LMO3 LNX1 LRMDA LRP12 LRP6 LYPD6B MAL MCTP1 MEIS2 MGST1 MS4A7 MUC13 MUC19 MYRF NAP1L2 NEXMIF NRCAM NT5E P3H2 PARM1 PFN2 PIEZO2 PLA2G4A PLCL1 PLD1 PLOD2 PRKCH PRTFDC1 PTPN14 RBPMS2 RGS20 RIMBP2 RND3 SERPINA1 SERPINB10 SERPINB2 SMAD1 SPRY2 ST3GAL6 STEAP1 STEAP2 TANC1 TBX15 TBXT TENT5A TMTC1 TNFRSF19 TOM1L1 TPBG TREM1 TSPAN12 UCHL1 UNC13C WWTR1 XCL1 XCL2 ZNF503
